Paper: PMC11187927
Gene lists read by software from the paper's tables and supplementary files (Rummagene). Names were converted to human gene symbols, whatever the organism studied; row order is not kept.

Column: ADVS-11-2310120-s001.pdf-75-Receptors
Genes (16): FSHR, DRD1, GPR101, ADRB2, GPR52, GPR3, GALR1, GPR6, HRH3, OPRM1, ADRB3, AVPR2, S1PR3, ADRB1, HRH2, MC4R

Column: ADVS-11-2310120-s001.pdf-76-SSR2
Genes (20): HCAR2, S1PR1, MRGPRX2, FPR1, CCR3, S1PR5, DRD3, CCR1, CCR6, GPR88, CXCR2, DRD2, CCR2, LPAR1, CNR1, CCR5, CNR2, FPR2, NPY1R, TADA2B

Column: ADVS-11-2310120-s001.pdf-77-Uniport
Genes (32): C5AR1, TAAR1, CCR3, FSHR, CCR2, TADA2A, C3AR1, MC2R, LPAR6, CCR4, CCR8, ADRB1, CCR7, AGTR2, TAAR8, NAT8, MC5R, CCR9, CXCR3, CCR1, APLNR, CXCR1, ADRB3, ADRB2, HRH2, MC3R, TAAR2, CCR10, TAAR5, TAAR6, TSHR, TAAR9

Column: ADVS-11-2310120-s001.pdf-78-CXCR4
Genes (38): FFAR2, PTAFR, CXCR5, FPR3, CXCR6, LPAR3, SSR1, LPAR1, FPR1, NPY4R, P2RY13, OPRK1, GALR1, HCAR2, HCAR3, S1PR3, QRFPR, GALR3, EDNRB, SSR3, NPFFR2, FFAR4, OPRD1, NPY2R, P2RY12, EDNRA, SSR2, HCAR1, NPY1R, NPFFR1, LPAR2, OXER1, HRH4, S1PR4, DRD4, P2RY14, FPR2, FFAR3

Column: ADVS-11-2310120-s001.pdf-81-Receptors
Genes (29): GALR1, ADRB2, S1PR3, CCR3, GPR6, CNR2, GPR52, LPAR1, ADRB1, GPR101, TADA2B, CCR2, HCAR2, CCR5, HRH3, ADRB3, NPY1R, S1PR5, DRD3, GPR3, S1PR1, SSR2, CNR1, MC4R, DRD2, DRD1, CCR1, OPRM1, HRH2

Column: ADVS-11-2310120-s001.pdf-83-Unnamed_1
Genes (13): CRHR1, GHRHR, PTH1R, VIPR1, SCTR, VIPR2, GLP2R, GLRA2, PTH2R, GIPR, CRHR2, GLP1R, CALCR
